Paper: PMC13514943
Source: Rummagene, which extracts columns of genes from supplementary tables. Genes are given as human symbols even where the study used another organism, and not in the table's order.

Column: v1.xml-Table_2-Subfraction
Genes (8): F3, F7, F9, F10, F8, F5, ATP5PF, F2
